Paper: PMC6122440
Source: Rummagene, which extracts columns of genes from supplementary tables. Genes are given as human symbols even where the study used another organism, and not in the table's order.

Column: etm-16-03-2527.nxml--Gene
Caption: these variations in COSMIC (http://cancer.sanger.ac.uk/cosmic/), 42 variations and InDels were correlated significantly with cancer (**Table I**)  Cancer-related variations annotation in COSMIC databaseHOXB3CENPQTSPAN10TCEAL8MXRA5PRR25HCAR3PARLKDM6BDCST1RAI1ITGA4ACKR2FCRLATNRC18ASAP1CCDC153OR10G7CLEC1BBRCA1LGALS14CLCCHGBIGLL1GCNT2MINALINC01168, LOC100128127WDR90CHTF18ZNF286ABPIFB3TNNMAN2B2SMOC1SRSF4COL15A1IDI2KRTAP4-7LTBP4TGM3UMODL1TMEM37
Genes (40): ACKR2 ASAP1 BPIFB3 BRCA1 CENPQ CHGB CHTF18 CLC CLEC1B COL15A1 DCST1 DRC12 FCRLA GCNT2 HCAR3 HOXB3 IDI2 IGLL1 ITGA4 KDM6B KRTAP4-7 LGALS14 LTBP4 MAN2B2 MXRA5 OR10G7 PARL RAI1 RIOX2 SMOC1 SRSF4 TCEAL8 TGM3 TMEM37 TNN TNRC18 TSPAN10 UMODL1 WDR90 ZNF286A
